Gene lists read by software from the paper's tables and supplementary files (Rummagene). Names were converted to human gene symbols, whatever the organism studied; row order is not kept.

Genes (8): CAMK2B, CNGA3, CNGB1, GNAL, GNB1, GNG13, PDE2A, PRKG1
Column: 41598_2024_76370_MOESM4_ESM.xlsx-olfactory_transduction-Unnamed_5

Genes (9): CHRM3, CRHR2, GABRQ, GRIN1, GRM6, PARD3, THRB, TRHR, TSPO
Column: 41598_2024_76370_MOESM4_ESM.xlsx-Neuroactive_ligand-receptor_int-Gene_name

Paper: PMC11514155
